Paper: PMC3313997
Gene lists read by software from the paper's tables and supplementary files (Rummagene). Names were converted to human gene symbols, whatever the organism studied; row order is not kept.

Column: pone.0034286.pdf-2-Gene_Symbol_CEU_SNP
Genes (15): RIPK3, ALPI, DIS3L2, SYNJ2BP, IFT140, FGFR2, HNRNPA3, ATF3, RRBP1, RRP15, CARD10, TOMM7, TACSTD2, ZNF83, EGFR

Column: pone.0034286.pdf-2-Gene_Symbol_YRI_SNP
Genes (22): EPHA4, NEDD4, SASH1, LRP1B, PRKN, NMI, VPS53, MTUS1, MSX1, CNTN3, SCN11A, SNX5, SEC14L5, FIGN, MAN1A1, PXDNL, MSX2, SNRPN, ABCA13, GLIS1, SLC35F3, GRID1
